Paper: PMC12127631 (part 7 of 12)
Gene lists read by software from the paper's tables and supplementary files (Rummagene). Names were converted to human gene symbols, whatever the organism studied; row order is not kept.

Column: mmc3.xlsx-7-gene
Genes (2333): RAPH1, ATP13A3, MYO1E, DYNC2I1, BMP2K, DDX3X, RHOT1, SLC39A8, ZSWIM6, ICAM1, TFE3, AP2M1, DCP1A, PC, CDV3, GNAI2, ANKS1A, CD300A, FCHO2, UBR5, BTG2, NR6A1, IFITM3, RAB5C, TBC1D5, PLEKHF2, TMEM120A, BCL2A1, CAPZA1, RFX2, RTN3, HMOX1, ERLIN2, RYK, CASP4, MCOLN1, UBR4, EPAS1, CWC25, EFL1, SERTAD1, GAB2, MEF2A, HSPA1A, MYO15B, NECAP1, TMED2, ADIPOR2, FNIP1, SYNJ1, ACSL3, BAZ1A, P2RX4, NUMB, HAPSTR1, AHRR, NGLY1, QSOX1, DOCK8, RNF11, NCF1, ZNF395, PCSK5, ZXDC, FCER1G, HGS, GMEB1, EPC2, ADGRE2, TMBIM4, RAB11FIP1, AP2A2, MCRIP2, ATF3, PDK4, SPPL2A, COXFA4L3, PTPRE, ANKHD1, HERC3, ATP6V0A1, IRF8, SRA1, USF2, DDX17, ST6GALNAC4, PCMTD1, EXOC5, FBP1, DLGAP4, EIF1B, ERO1A, CAMK2D, KIF1C, ROCK2, TBC1D7, MAFK, IL13RA1, LDHA, RIMOC1, YY1, KDM4C, RFX3, CAPZA2, H3-3B, SERF2, EXOC3, FAF2, ZNF318, HBEGF, EIF1, IVNS1ABP, NCOA1, ZFAND2A, LMO2, NOTCH2NLC, AVL9, SLC35F5, OAZ2, KLF6, TBXAS1, PGD, SSBP2, HEXB, PSMA6, IQSEC1, ZNF787, B3GNT2, SPIRE1, RASA1, JOSD2, POLE4, XYLT1, FOS, GSK3A, SUMF1, NCSTN, UBE2W, ADAM10, NAA50, XRN2, ATP6V1H, EMP1, STAG2, ARHGEF11, XIAP, BTBD7, NINJ1, PIP5K1C, USO1, SUPT6H, ATP5F1E, ITM2B, IL10RB, NTAN1, DOCK4, ITSN1, CD163, ERCC1, RUFY1, RNF19B, ORAI3, DDX3Y, TMX1, CEBPG, RAB31, C18orf32, EVA1B, RAB3GAP1, UBXN2B, WBP1L, VSIR, CHMP2B, GBE1, HUS1, SESTD1, CCDC200, NHSL1, NUS1, BID, EGR2, BCLAF1, PGK1, CYP27A1, PDE4B, TENT5A, RAB9A, DYNC1I2, LONRF1, ANXA4, RAB1A, MEPCE, WASHC2C, SFXN3, IPMK, FNDC3B, SLC36A1, SSH1, DRAM2, ZDHHC7, MSN, UBE2J1, TSEN34, BLVRB, ANKDD1A, SEMA3C, DEGS1, FCAR, TGFBI, NR4A2, GPAT3, EPSTI1, MAPK1, FGFR1, EGLN1, EEIG2, UBA1, ERP44, KIFC3, RBM7, SPRED2, GASK1B, CMIP, SPRED1, ZNF267, GSN, SRGAP2B, ATF5, SLC31A1, MAML3, CD151, PLIN3, FUCA2, VAMP7, PATL1, RREB1, GLIPR2, NF1, STX12, ATP8B4, TMUB2, C3AR1, GRN, DAZAP2, MTF1, JARID2, ZZEF1, DDX60, TOR2A, SLC11A2, TGFBR2, SFT2D1, TMED7, KDELR1, FBXO42, KLHL18, ATG16L2, CD68, PIM3, RUNX1, DUSP3, UBQLN1, LRRC25, RIT1, GPCPD1, ZNF655, RGS2, PAM, CCDC28A, CXCL8, JTB, MROH1, SLC22A4, KLHL9, SLC8A1, ABHD2, LCP1, PIK3CA, DTX3L, MAP1S, CD55, SLC17A5, IFNAR1, HCLS1, EFR3A, PLAUR, PBX3, DPH3, CLN3, FLOT1, PELI2, CYBB, GLUD1, ALDH3B1, IER5, ZNF24, GGA2, DAB2, LCOR, SKIL, CSF3R, ADAP1, HLA-E, FLVCR2, DIP2B, STX5, ITGAV, CYRIB, NMNAT1, KDM6A, ARRDC3, STK10, RAI14, MTPN, RRAS, TSC22D1, TMF1, CD59, MORC3, RC3H1, TFEB, MNT, PAK1, ATP6V0B, RASGRP3, FBXW7, SNX16, PHACTR1, HTATIP2, CHIC2, MET, NUP214, FAM110A, SERTAD2, BCLAF3, LMNA, RALB, GATAD2B, ACP5, TBC1D2, TIMP1, EGR3, MICALL1, FBXO34, ARSB, ST3GAL1, SCYL2, GSTO1, RAD23A, AGO2, EHBP1L1, FLNA, CASP1, CHMP1B, SMURF2, VMP1, ZNF350, AMN1, CYRIA, RAB13, MGAT1, MTMR3, CHRAC1, RAB2A, RAD23B, ZFHX3, RBM33, ZNF143, BTK, TANC2, ARL8A, COL23A1, INPP5A, FAM13A, AHCYL1, ZSWIM4, VPS26A, ACSL4, PHC2, PRKCD, INSR, WHR1, RB1CC1, PID1, PPP4C, AP1S2, HK2, PDP1, REV3L, SRXN1, KPNA4, GTPBP2, EAF1, PHF23, USP4, RNF130, RNASE1, LPP, LRRFIP1, MAML2, RAP2B, WTAP, ST3GAL6, GLA, RGL1, ITCH, KIDINS220, CDC50A, PDLIM7, FMNL2, C6orf62, AP3B1, SPEN, CTBS, MAP3K11, ANXA5, KIF1B, CCDC93, MILR1, FCGR2A, UST, NRIP1, MITF, CASC3, GPATCH2L, GRAMD4, TOP1, ARHGEF2, IL3RA, ZNF274, PAPSS1, POLDIP3, NPEPPS, IFI6, TPP1, AGFG1, ACBD3, SEPTIN10, BTN2A1, HIPK3, ACOT9, WBP4, LYN, RIPK2, ARF3, DYNLL1, SNAP23, UBN2, METTL9, YIPF6, INO80C, CD84, CLCN7, FAM193A, XAF1, SLC22A15, RNF217, ARHGAP27, NAGA, ANXA1, NAV1, ALCAM, LONRF3, CDC42BPB, HIF1A, KIAA0232, MGAT4B, MTMR6, CTSD, LAMTOR3, TYROBP, IER2, PLXNB2, SYAP1, TNFAIP2, TMEM167A, DOCK7, BSCL2, IGSF6, LGALS8, ABHD12, KIF13A, ATOSB, ATP6AP1, KMO, WDR11, ZNF710, CACUL1, LIMS1, SUSD1, ADAM8, DRAM1, CHST7, CWC22, UBTD2, TCEAL4, ERGIC1, SEMA4B, ADAP2, ERRFI1, CREB5, USP34, TEX2, SLC26A2, VPS4B, SOD2, NAA30, PLP2, BBIP1, LRP10, SH3TC1, PXK, CLEC4A, BIN3, BLTP3B, ZCCHC2, LILRB3, SHC1, MARK2, SEC62, HIP1, MKNK1, JUND, TNFRSF21, TOPORS, CAMK1, SMAD7, TGIF1, ZMIZ2, SRGN, TYW1B, NBR1, ATP6AP2, PLXDC2, EMP3, GAB1, SIRPA, INSIG1, SGMS2, FBXL20, SRGAP1, NOCT, ANO6, MCTP1, EIF6, SP1, NFE2L1, STXBP1, PRKAG2, ATP6V1E1, TBC1D9B, SERINC1, PSAP, MAFF, GLTP, LEPROT, CCNI, PLEKHO2, DNAJB2, TEC, TMOD3, STK24, ERBIN, DSE, PDE1B, DOK3, SNX30, CCNYL1, SNX9, PLEKHM1, NSFL1C, GNG5, VAC14, RNF146, DCTN4, RFX1, ABCA1, GAS2L3, CDK9, DOCK5, CDK19, TACC1, GBA1, RGS12, MKRN1, MTCL2, MTMR10, PLK3, ITPRIP, CAST, MTSS1, ZNF516, ELL2, ZNF281, SLC2A3, MAP7D1, PPP1R11, MERTK, MNMIP1, CD101, TGOLN2, TTYH3, FIG4, BCAT1, TPM3, GNB1, KLF11, FRS2, DERA, ATP1A1, IER5L, WDR1, RHOA, RNF6, LGMN, SRRM2, ARL4A, SCAMP4, PACSIN2, VRK2, WSB2, STXBP2, CLN8, OSER1, ARHGAP10, TMEM165, FBXO38, ACSL5, LGALS9, PHAF1, FYRD1, OASL, VEGFA, TLR1, SDCBP, LTA4H, NRP1, SLC25A25, MRTFA, SECISBP2L, DEF8, PPP2R2A, RPGR, IL1R1, PGGT1B, PJA2, RIC1, MACROH2A1, VPS13B, HPCAL1, MAP2K7, HAVCR2, TAX1BP3, LYZ, IRGQ, GPAT4, PRDM4, TBC1D12, DIAPH2, PSENEN, NSF, ACTN1, SPG21, SLC9D1, BNIP2, BCKDHA, ATP6V0C, BRPF3, KLF10, SERPINB2, THBS1, TIMP2, SULF2, NCOR2, SGTB, CLIP1, MGST1, NFIL3, RTF2, STAB1, LPGAT1, PDXK, OS9, LASP1, CANX, AKIRIN1, EIF5, SETD3, CTDNEP1, ATG12, IL1RAP, ARHGEF40, N4BP1, PEAK1, TUBA1A, SOCS3, RLF, CTSS, FAM91A1, FPR1, SEC14L1, B4GALT5, TBK1, RNPEP, BRD4, FOSL1, IL1RN, ARIH1, PSD3, S100A6, SLC25A19, CERS2, ZFAND5, ALDH1A2, MICU1, GABARAP, LGALS1, PPM1A, ACTR2, SAMD8, KANSL1L, ZNF410, EGR1, CYTH4, SPART, CERK, FCGRT, ARHGAP12, EEA1, YIPF4, SYPL1, TNFRSF1A, DDX5, TPRA1, CRK, ANTXR2, GCA, CST3, ARL15, SIPA1L2, NFKBIE, TXNRD1, SLC31A2, PURB, CARD16, OAS1, CTBP2, ETF1, BRI3, FBXL3, FGD4, SRC, METRNL, GPN3, CDKN1A, PIK3CB, SMURF1, UBXN7, TLE4, NIPBL, TAF13, MMP24OS, SERPINB8, AGO1, PDE4A, ARPC3, SGMS1, PHIP, COP1, RRM2B, ZNF292, IFRD1, GOLGA2, GLIS3, ZFAT, RAB21, SIK2, TNS3, IRF7, PLEK, YIPF3, PKN2, RUBCNL, ZNF277, SIK3, PTGS2, WDR26, OTUD1, KCNE1, CDC42EP3, SPHK1, ARF1, ATG3, UBE2E2, PEA15, FER, NOTCH2, NRBP1, LRP12, ATP6V1C1, ANKRD50, ACVR1, TSG101, PPARG, SLC4A8, CPEB4, ARID5A, PPM1B, ATP6V1B2, TOLLIP, ACTR1A, FOXO3, GSR, ADAM28, CCDC71L, FUCA1, SMG9, SAMHD1, AGPAT2, TPST1, SDE2, CAMSAP1, RUSC2, RBM47, ANKRD28, H2AC6, PTTG1IP, PTGS1, CPQ, PIKFYVE, GOLM2, CTSL, FAM107B, ATP11C, LRMDA, GPSM3, UBE2D1, CEBPB, ARHGAP21, MBOAT7, KMT2D, NPC1, GDAP2, HMBOX1, APBB3, UFSP2, TRIM38, CEPT1, PLA2G4A, IRAK1, CBL, ALKBH5, STX7, ASAH1, MID1IP1, NRIP3, XRCC1, SNX8, DHX34, ATP6V1F, PHLDA2, RAF1, RAPGEF2, RRAGC, GNS, SETD7, CLK1, S100A12, BSDC1, FHAD1, SLC11A1, RAP2C, GRB10, RGCC, PRXL2C, EPHB2, ACER3, STAT2, FCGR2B, NFAT5, KIAA0930, TLE3, MS4A7, ENO1, THEMIS2, SGPL1, TCF12, EIF4E, MMP19, SCAMP1, ESYT2, MSRA, IGF2R, NEDD4L, ACTR3, GMIP, EVI2A, CCDC149, ELOVL1, DENND1B, FCGR3A, ADPGK, LILRB1, PTK2, DNAAF9, NOP10, PNPLA6, RHOG, MED25, DMXL2, MECP2, GOLGA5, SH3KBP1, IER3, CAPN2, BCL10, HSD17B11, RAB20, DISC1, B3GNT5, FBRS, ZFAND6, HOMER3, MARF1, EFHD2, ZFP36L1, TLR2, MLF2, ZBED11, IFT88, MANBAL, TPD52L2, CXCL2, MAPKAP1, MANBA, PIK3AP1, SCAF11, NFXL1, CANT1, MLXIP, CSTA, PIK3C3, KLF9, SNX12, ZNF577, ARAF, TLK2, HSPA5, RASAL2, MALT1, TUT7, WIPI1, KIF5B, RELA, SLC15A3, KAT8, STK40, MAPKAPK2, TSPAN3, GLUL, IKZF5, WDFY4, MIDEAS, LTAP1, WDR13, ACIN1, PLD3, ZNF331, BOD1L1, BAIAP2, TRIQK, MEF2D, NFIC, S100A8, MPEG1, ARID4A, SPAG9, FGD6, ARHGAP18, AGO4, PHF2, SUCO, DENND1A, TRAPPC5, UBE2B, DPYD, HSBP1, GAB3, HCK, SELENOT, CREB3, PNPLA2, CLEC7A, PRKAR1A, MAP2K1, S100A4, CSF2RA, RAB5B, TMEM167B, SEMA6B, GNA15, CNPY3, SEC24D, ZNF263, CHML, OPN3, MAP3K5, ZFYVE16, CHST15, SLCO3A1, VAPA, GTF2A1, RBM5, ZNF697, SLC5A3, YKT6, SLC44A1, AZIN1, BTAF1, RHOU, PCGF3, DAGLB, ZDHHC3, ST3GAL2, CTNND1, SUDS3, DICER1, RPS6KC1, NEU1, SAMTOR, VPS35L, SASH1, NUDT4, GSK3B, BANP, C5AR2, UBE2E1, BNIP3L, YTHDF3, EIF4G2, CIAO2A, ZDHHC6, SERINC3, GRINA, NAPA, TANK, MARCKS, CMTM6, NFE2L2, FAM53C, LAMTOR1, FNDC3A, TMEM127, FKBP15, CCL2, KDM3A, SLC39A7, PTK2B, DYNLT1, FBXO11, SQLE, LPCAT1, RAB34, NFKBIA, VPS41, FEM1B, RDH11, MAPRE1, ATXN7L3, PRDM10, STK17B, ETS2, NPIPB5, AP2S1, RPS6KA1, NDST2, ATP6V1D, BPNT2, PPM1F, RIGI, ITGB8, SLC3A2, TMEM170B, PGPEP1, ELOA, MBP, CAPZB, FAM219A, NCEH1, CEP170, C1orf122, THBD, TNIP2, PTBP3, UBE4B, MMGT1, FPGS, PAK2, C1orf162, PTPN12, CCRL2, GSAP, GABARAPL1, PKD2, PDCD6IP, G6PD, CYB5R4, FAR1, PFKFB3, MTCH1, PDPK1, CXCL16, ELF1, GGA1, NUP58, DENND5A, ODR4, GNB4, MACF1, ATL3, WDFY3, TRPS1, PELI1, SMIM3, CDC42, GAPDH, ACVR1B, LST1, FEZ2, C3orf62, SHKBP1, PI4KB, LAIR1, TICAM2, CD164, NRG1, NOTCH2NLA, ZCCHC14, NR3C1, NCOR1, TAOK3, TIPARP, MDM2, AFF4, VASP, RNF139, TMED8, ACSS2, RNF13, ACOX1, PI4K2A, RASGEF1B, STK38L, TAX1BP1, HPS5, ABL2, PIAS1, P2RX7, UBXN11, MDM4, SMS, GALNT6, PEF1, TUBGCP2, DOCK1, CRYBG3, RAB10, LPCAT2, SP3, SLC6A6, RNF41, C5AR1, PLIN2, SAMD4B, USF1, FABP5, COQ10B, TNFRSF1B, TMEM43, HNMT, HGSNAT, NEK6, CKAP4, PIGA, LIN7C, CUL3, INIP, RNF40, RAB32, FLRT2, RNF7, TASL, APP, SPOP, GFOD1, AGPAT4, WWC2, PBX2, NAIP, TSC22D3, CTSA, PLA2G15, DUSP10, BRAF, DESI2, PRKD3, RETREG2, NPC2, SLC49A4, IFI30, FBXW11, NCOA6, PPIL4, PHKB, M6PR, ACSL1, ATF7, IFNAR2, HDAC5, UBE2R2, YPEL3, PCF11, NLRP3, SH3BP2, ARNT, ATP2B1, SAMD9, UBASH3B, RPS6KA2, MX1, MORF4L2, GDI1, GPR183, PAIP2, RAB7B, MAFB, NIPSNAP3A, DCPH1, CCDC112, PIK3R5, ELF4, FYTTD1, DGKE, PRNP, EVI2B, IRAK3, MCFD2, REPS1, FBXL5, WHRN, CCDC126, TMEM158, TET2, BACH1, PPARD, ATRN, C1orf21, MARCKSL1, VAMP4, SERPINA1, ROCK1, MAPK13, ISG15, ZRANB1, AGO3, SLC25A37, SNX27, FTH1, PNMA1, BORCS8, MBD2, NSRP1, SH2B3, CLCN6, CYB5R1, NPL, PAN3, IRF2BPL, SH3GLB1, SMIM14, SMIM13, SDCCAG8, HSD17B4, CD300E, PAFAH1B2, CALCOCO2, KMT2E, GCNT2, ALOX5, VAV3, YWHAG, NETO2, ZMIZ1, NOD2, RP2, SDF2, ANXA2, PRMT2IP, FMNL3, GLIPR1, WWP2, SUPT4H1, NAGK, ZNF654, NAMPT, TENT4B, LYL1, ASPH, JUN, ATP6V0D1, JAK1, IL6ST, EP300, HPSE, LILRB2, CLPTM1, PNPLA8, DTX2, TMBIM1, MYO5A, LAPTM4A, PRR13, KMT5B, GATAD1, SPAST, CDYL, CSNK1A1, LFNG, OXSR1, BCL3, CDC73, RSPH3, CCNL1, PTBP2, FLNB, ADIPOR1, SNX3, HNRNPH2, CD109, GOLGA7, RHBDD2, SH3RF1, CREBBP, TRAK1, SLU7, RABGAP1, S100A9, ABHD6, PSEN1, SLAIN2, RIN3, IFNGR2, SCARB2, KLF7, GAS7, FABP4, FCN1, SH3BGRL3, ZNF804A, SAP30BP, ARHGAP24, PPP3CA, QKI, CTSZ, UBE2Z, SLC35F6, EVI5, ING3, AKIRIN2, KIAA0513, SLC2A13, DNMBP, GSDME, DAPK1, TBC1D22A, BTG1, SORT1, SLC7A11, CAPNS1, COLEC12, AGTPBP1, TRAF3IP2, MAP3K3, CD44, SGK1, BROX, IQGAP1, CDCP1, TENT2, SLC30A1, ARHGAP26, COX20, GPR108, EIF4G3, HS2ST1, F11R, HDLBP, RABGEF1, FAM204A, EFTUD2, ATP6V1G1, DHX32, JUNB, USP16, STARD3NL, ARHGAP32, TMEM9B, AKAP10, DUSP18, NXF1, DUSP22, MAPK1IP1L, NBPF14, BCL7B, KDM7A, ATG7, TBC1D9, LUC7L, BEST1, SNX13, CHMP3, NICOL1, CD53, RHEB, YWHAZ, MAP3K20, CTNNA1, TRAF3, CYFIP1, YPEL5, DNTTIP2, PPP2CA, CPM, IFI44, ZNF106, ALPK1, PLXND1, TMEM140, DOK2, CYTH2, CD63, PLEKHM2, TMBIM6, VTI1B, ADI1, TMEM33, MAP3K7CL, RLIM, NFKB1, PSMC6, MXD1, ELF2, EREG, GNAQ, SLC23A2, EFCAB14, TNKS2, DUSP6, BCAP31, GK, SKAP2, SPOPL, CD9, STK3, PTGFRN, NCBP3, BASP1, MAP3K2, MGAM, CSF1R, LAMP2, CXCL3, LRP1, CTSB, DMXL1, RNFT1, NBPF19, RNASE6, P4HA1, CCNK, UBC, SVBP, SYK, VEZF1, PHF21A, SLC36A4, CD82, GADD45B, KIF13B, TUBA1C, CD58, BCKDK, UBAC1, RING1, DNAJC13, COMMD5, SNX1, TYMP, CLTC, TBC1D23, CLIC4, KLF4, S100A11, PARP6, TXNIP, PTP4A2, APLP2, ARMCX3, CREG1, SRGAP2, RALA, TNRC18, RASSF2, OSBPL11, RRP12, NKIRAS2, H3-3A, RNASEK, MOB3B, MAPK6, MIER2, EHD1, SLC35A4, PPP4R3A, ADAM9, MED8, ANPEP, RNF181, SMAP1, ATP6V0E1, SLAMF9, CHMP5, MX2, ARPC5, ZNF217, MOSPD2, UBQLN2, TNIP1, SRGAP2C, COPA, RASSF3, STX11, UBR2, CCR5, ZBTB7B, USP32, MPHOSPH6, ATP10D, PHLPP1, NUBP1, WIPI2, CYP1B1, ZNRF2, OGFRL1, N4BP2L2, AHR, PYGL, FERMT3, VIM, JMJD1C, SCO2, C9orf72, JDP2, FAM114A1, ZNF467, RAB14, TCIRG1, DOT1L, MEF2C, RELB, PANX1, ERC1, ZYX, CPD, CYB5R3, USP3, USP12, LANCL2, ARMC9, CCL3, AKAP13, PDE4DIP, EDEM3, MAP2K3, CNTLN, GPI, CDK14, SLC12A6, TOM1, SNX24, WBP2, CCDC9, CTNNBIP1, IRS2, TAF7, MMP9, FAM20C, EXOC1, GLMP, RNF145, ARHGAP5, IFNGR1, ABCD3, FCHSD2, CARD6, PNRC1, RIN2, ME2, CEP350, FAM199X, MGAT5, LPXN, OGDH, BNIP3, DUSP5, TMED5, LTBR, PHLDA1, GDE1, DPYSL2, PECAM1, FMN1, CD93, APMAP, PLEKHO1, STX4, ZNF407, TM4SF19, LGALS3, ZC3H3, JAKMIP2, ST14, ATXN3, GPNMB, DDX59, HS3ST1, RHOQ, SLC39A1, PRKACA, KTN1, MTHFD2L, SIRT1, UBE2A, CXXC5, WDFY1, AQP9, ETNK1, OSCAR, MKLN1, MAFG, RAB22A, SLC25A53, CLIP2, ARL8B, ZNF438, STX6, PSMD12, PICALM, SLC66A3, TLR4, ITPRID2, CPEB2, RRAGD, CXCL1, R3HCC1L, REL, FOSL2, CHMP4B, RYBP, ZNF385A, PILRA, PIP4P2, ARFGAP3, ZC3H12C, TMEM131, RARA, C17orf67, USP53, CSF2RB, DEDD2, LY96, EMC10, CERT1, CD36, HMGXB3, ABR, FBXO30, USP9X, SQSTM1, ASXL2, VPS37C, ATP1B3, SRSF5, DDAH2, TP53BP2, UBXN6, TCP11L1, CLMN, CLOCK, TAOK1, CTTNBP2NL, HIPK1, STMP1, ETV3, WASF2, BAZ2B, SH3BP5, PAFAH1B1, CLCN5, TLNRD1, SH3GL1, GALNT1, TET3, PLEKHB2, EEPD1, IRAK2, CTDSP2, ZDHHC17, UBE3A, LPAR1, SLC16A6, SGK3, APH1B, FAM32A, SOCS6, ABHD5, LRRK2, FPR3, TRIO, NRBF2, SBNO1, PLA2G7, KCTD7, SLC35E4, MXI1, LEPR, SAT1, SEL1L, FLCN, AFF1, TTC7B, ARID3A, PKM, GMFB, APOBR, TRIM8, POFUT4, ZFP36, GXYLT1, SMOX, C6orf120, GRK3, BORCS7, ACAP2, RAB5A, AFTPH, IRF2BP2, HTT, QSER1, TNFAIP3, HERC5, RIOK3, IDS, NR4A1, CHD2, ABCC3, VPS37B, SSBP3, ATXN1, TLR6, TOX4, KATNIP, SIGLEC9, OLR1, SUSD6, ARSG, WDFY2, DDX60L, ZNG1B, SLC25A13, SYNJ2, KPNA1, TPMT, MEGF9, GZF1, TMED10, TRIP12, PPTC7, VTI1A, SPNS1, SOS2, GAPVD1, IRF2, ELK3, SWAP70, ZNF333, TMED1, MSL1, MRPS6, POLK, CREBRF, ZDHHC20, ENG, TUSC2, CUX1, AP5B1, MRFAP1, WDR45B, ARLN, TCF7L2, UBAC2, KCTD12, CLIC1, SHOC2, TM9SF3, RNF144B, TFEC, RHBDF2, IGF2BP2, FAM13B, ARF4, RBM39, LAPTM5, VAMP3, ATP6V1A, ITGB1, PAPSS2, NFYC, DDIT3, BRWD3, ADSS2, NACC1, RNMT, SZRD1, HEBP1, EIF4E2, CCNY, PPP1R15A, SDC4, UBE2E3, MAF1, TESK2, RXRA, SESN2, NAB1, TFPI, PTPRM, SPPL3, NDST1, LAMP1, VKORC1, TRIB1, POLD4, NR1D2, AUP1, PGS1, SPI1, GNPTG, TCF25, ELL, RAB5IF, SEC22B, SESN1, ARRDC4, SPACA6, PITPNC1, YTHDC1, CSRNP1, HIPK2, PCBP1, SHB, SLC38A6, EIF4EBP2, NPTN, VAT1, UGGT2, CD300C, MARK3, AMPD3, LARP4B, ARHGAP22, NDRG1, MYO9B, KLHL24, CYTIP, NRP2, PTPRJ, CAMKK2, CIMAP1B, SBF2, VCAN, RNF24, SLC4A2, FLII, NBPF10, UBR3, NIBAN2, CUEDC1, MYO1F, TLN1, AP1G1, IL1B, CSTB, UBE2D3, USP25, SMCR8, GPX4, RCOR1, PRR14L, CITED2, AHNAK, COPS7A, HDAC4, FTL, PAPOLA, TMEM51, SPTY2D1, PHF20L1, CAMK1D, HLX, APC, LCORL, PLBD2, MTMR14, ARHGAP6, PPFIBP2, BZW1, KMT2C, RBM23, DISP1, CHSY1, WASHC4, RTN4, NACC2, ASAP1, PLOD1, BIRC2, MED13, CXCL5, XPR1, MGRN1, CCL3L1, GAA, NR4A3, RPRD1B, CSGALNACT2, KDM6B, KDM2A, RPN1, ITPR1, SNAPC1, TNFRSF10D, ANKRD17, SEC24B, ZBTB7A, NLRC4, DVL3, NENF, ZFC3H1, GALNT4, ITGA5, ARMH3, MAP4K3, ARFIP1, PIK3C2A, RAB8B, DYNC1LI2, CCL7, COLGALT1, TCP11L2, STRN4, BAG6, TM9SF1, SLC38A2, EPS8, OSTM1, TRAPPC8, LACC1, NCOA4, PTAFR, UPP1, CFLAR, ABTB1, ADM, DYRK1A, STAT3, ZHX2, RILPL2, CCDC88A, PRDM1, TALDO1, RRN3, SLC16A3, TNFAIP8, OSBPL8, PALS1, SERPINB6, MIDN, S100A10, PLEC, HECTD1, MAP3K8, VDR, ARAP1, SLC43A2, TMEM38B, ALDH3A2, CHM, FAM50A, CLEC2B, ARPC4, FEM1C, RHOC, AIF1, SLK, ZBTB21, TNFRSF10A, TBC1D8, STXBP3, CPNE2, ITPR2, TMEM208, TRIM25, RESF1, RELT, PFDN5, BLOC1S2, CD180, KAT5, CAB39, ATOX1, PACC1, RNF2, STAT6, MFSD1, TNS1, TMEM106A, AP3S1, EPB41L3, PLAGL1, ANAPC13, EMILIN2, UNC93B1, PPP1R15B, SAT2, KCNK13, CARD19, STAM2, DYNLT3, TPM4, PLCB1, SPSB1, BMPR2, TMEM164, WDR37, MED13L, USP6NL, TM2D2, SLC43A3, HK1, CTNNB1, MR1, TSC22D2, GNAI3, GNB2, SH3BGRL, SLC35E1, PCNX1, DUSP1, NUP62, CLIP4, CSNK1D, CAMSAP2, UFM1, GLB1, FRY, TOR1AIP2, RNF135, MBD6, YPEL2, TPRG1, TRIM44, PLD1, CNDP2, TESK1, FAM168A, OAZ1, FOSB, CORO1C, HOOK3, HNRNPK, AZI2, DNAJC3, ARRB1, CPPED1, CTIF, NFKBIZ, IL6R, RAB6A, MOB1A, NECTIN2, MORF4L1, CHKA, TRERF1, DNAJB12, DIPK2A, MYO10, MYD88, CHP1, MRAS, NT5C2, PTPN1, HBP1, GK5, VHL, TICAM1, CD99, PDK1, LILRA6, SAMSN1, UBE2H, TPT1, MAGT1, ALDOA, WDR83OS, MIEN1, FGR, PPIF, UQCRC1, ATF4, TMEM70, PPFIA1, RNH1, MYADM, RMND5A, FSD1L, PLSCR1, MEIKIN, MGLL, NFKBID, RBPJ, SHTN1, ZFAND3, EHD4, TDRD7, MFSD12, BAG1, IP6K1, ST8SIA4, DYNC1LI1, UBL3, KAT6B, B4GALT1, PDLIM5, SLC16A10, ADAM17, LACTB, ME1, CD86, SEC16A, MCUB, DHRS9, FMR1, OSGIN2, EIF2AK3, AREL1, BCL6, GLRX, TRMT1L, SCAF8, CEBPD, PBRM1, UBAP1, GABARAPL2, PDE8A, ITGAX, TREM1, PPP2R3C, WASL, BICD2, CCR1, LRRFIP2, UTY, ARRB2, SIAH1, ACADVL, GNPDA1, LATS2, CD300LB, PPP1CB, ATP9B, IST1, LRRK1, AGAP3, MAP1LC3B, LSM14B, PPBP, KDM5C, ARHGAP31, MCL1, GNA13, NCF2, IMPA2, GOLIM4, NCKAP1L, LHFPL2, TUBB6, ITPRIPL2, PPP4R1, SLC37A2, TTLL4, GPR107, LILRB4, TMCC3, LYST, CNOT4, CYSTM1, HADHB, ZDHHC5, PPP2CB, MPP1, CD14, CALCOCO1, RHOB, WIPF2, SAV1, SNX2, RNF5, ATF6, PPP1R18, ZEB2, CPNE8, PFKFB4, HLA-B, PTGER2, EYA3, CCPG1, YWHAE, ZBTB43, ILRUN, RAB7A, CD83, MSL3, AFG2B, SRCAP, TSHZ3, PAX8, CXCR4, CFDP1, KDM4B, TBC1D1, SLC25A24, ZBED5, KCNJ15, EZH1, RNF10, RAB11B, KYNU, SVIL, CSDE1, RAPGEF1, PPM1L, TDP2, RPS6KA3, GNA12, MYOF, PDGFC, GRB2, PPP1R12C, ERMAP, OSBPL2, TOM1L2, CXorf38, PANK3, POR, DDIT4, FAM168B, LSP1, XRCC4, SLC66A2, ZBTB17, RBM18, SDC2, GINM1, VPS37A, NABP1, BTBD9, ABL1, INPP1, HECA, IFITM10, WSB1, CRADD, TNFRSF10B, KLF3, PER1, CRTC1, PITPNA, LPIN2, NSMAF, RCAN1, DOCK10, PARVB, NDUFA2, KHNYN, NT5E, CASS4, BLOC1S6, DNAJC5, KLHL2, REEP3, RNASET2, RGS1, DAP, FNIP2, SREK1, RAC1, DHX40, USP8, CNIH1, RIPOR1, MYL6, CIC, NCS1, ATP11A, ENY2, CLEC5A, C5orf15, ETV6, ACVR2A, HM13, KCTD20, NQO2
